Gene lists read by software from the paper's tables and supplementary files (Rummagene). Names were converted to human gene symbols, whatever the organism studied; row order is not kept.

Genes (83): PLEKHB1, PRR15L, SFRP1, CLEC3B, DNALI1, PRB3, CYP4B1, TCN1, TFF3, PTPRN2, ST6GALNAC1, KBTBD11, GABRP, ACOX2, FAM3B, NOSTRIN, PTGDS, CEACAM1, NKX3-1, SLC44A3, PGM5, ADH1A, BCAS1, ABCA8, B3GNT6, LEPR, SPDEF, SCGB3A2, ALDH1L1, CXCL17, PDK4, CILP, TMPRSS2, STATH, AGR3, OXGR1, COBL, CCL14, CFD, CLDN10, VSIG2, TMEM100, FRZB, SERPINB11, GNG7, TSPAN8, MFAP4, APOD, FOLR1, MMRN1, MLPH, CYP2J2, MUC1, RNASE4, CGNL1, TF, ZG16B, LTF, FAM107A, SORBS2, SELENBP1, SLPI, CXCL12, ADGRF1, ACKR1, SLIT3, PIP, FAM3D, PPP1R3C, SCIN, CH25H, FAM174B, SPATA18, AGR2, NR3C2, PRB1, EBF1, GCNT3, LYZ, CFAP91, SLITRK5, SH3BGRL2, NBEA
Column: peerj-10-12871-s003.docx-0-Gene_name
Caption: P < 0.05, log2FC < –2 were downregulated in LSCC tissues (Tables S1 and **S2**)  Downregulated DEGs of GSE51985 and GSE59102  Click here for additional data file

Genes (40): KRT6B, SLC52A1, TNFRSF12A, MELK, KRT16, FBN2, RASL11B, CDCA5, APOC1, HOXD10, PLAU, LAMA3, CTHRC1, TMEM158, COL1A1, OASL, STC2, ISG15, CHEK1, TK1, KRT17, CSF2, FOXM1, MCM2, HOXD11, TNC, SERPINE1, PTHLH, CEP55, PPP1R14C, BIRC5, CFAP251, SPP1, NELL2, NRG1, LAMC2, KRT14, TPX2, MMP10, HOXC13
Column: peerj-10-12871-s002.docx-0-Gene_name
Caption: 84 DEGs with P < 0.05, log2FC < –2 were downregulated in LSCC tissues (**Tables S1**)  Upregulated DEGs of GSE51985 and GSE59102  Click here for additional data file

Paper: PMC8815368
